Source: Rummagene, which extracts columns of genes from supplementary tables. Genes are given as human symbols even where the study used another organism, and not in the table's order.

Genes (10): ADIPOQ AGT APOE CCL4 CXCL8 IGF1 LEP PTGS2 SPI1 TYROBP
Column: ijgm-15-7569.nxml--Gene_Symbol
Caption: Cytoscape: CXCL8, LEP, TYROBP, PTGS2, AGT, APOE, CCL4, SPI1, IGF1 and ADIPOQ. (Figure 4, **Table 2**)  Ten Hub Genes Identified by CytoHubbaCXCL8LEPTYROBPPTGS2AGTAPOECCL4SPI1IGF1ADIPOQ

Paper: PMC9528044
